Paper: PMC6454069
Source: Rummagene, which extracts columns of genes from supplementary tables. Genes are given as human symbols even where the study used another organism, and not in the table's order.

Column: Table_1.XLSX-LN229_-_C1_-_Table_S1-Supplementary_Table_S1_The_list_shows_the_genes_that_were_differentially_expressed_in_THTMP_vs_Untreated_in_the_cell_type_analysis_using_DESeq2
Caption: THTMP vs. Untreated; C2: THTMP vs. TMZ in the cell type analysis of DESeq2 (**Supplementary Tables S1**)  Click here for additional data file
Genes (708): ABCA1 ABCA2 ABCA5 ABCF3 ABHD17C ABI3BP ACAP3 ACAT2 ACBD4 ACSL3 ACTR2 ADAM12 ADAM17 ADAM9 ADCY9 ADGRB2 AGA AHDC1 AHNAK AHRR ALCAM ALDH7A1 AMPD2 ANAPC11 ANKRD10 ANLN ANP32B ANP32E ANTKMT ANXA1 ANXA2 AP1G2 AP5Z1 APCDD1L APLP2 ARAF ARFGAP1 ARHGAP11A ARHGAP33 ARHGEF1 ARID4B ARL6IP1 ARPC2 ARPC5 ARPP19 ARRDC3 ARSK ASCC1 ASPM ATAD2 ATAD3B ATF3 ATG13 ATP5PB ATXN10 ATXN2L AURKA B3GALT9 B4GALNT4 B4GALT6 BCLAF1 BIN3 BIRC6 BNIP3L BTBD19 BUB1 BUB1B C10orf90 C12orf75 C1orf21 C9orf72 CACNB1 CAD CALM2 CAPS CAPZA1 CAPZA2 CBX4 CCDC57 CCDC6 CCDC80 CCDC85B CCDC9B CCL2 CCN3 CCNA2 CCNB1 CCNB2 CCT8 CD44 CD59 CDC20 CDC42 CDC42SE1 CDCA2 CDCA8 CDH19 CDH24 CDK1 CDK10 CDK6 CDKN3 CDT1 CEBPB CENPE CENPF CENPT CENPU CEP131 CEP55 CERK CFL1 CHI3L2 CHN1 CHPF CHTF18 CIITA CIT CITED4 CKAP2 CKAP2L CKS2 CLASRP CLCN3 CLCN7 CLIC4 CLK2 CLMN CLUH CNN3 CNTNAP1 COL18A1 COL6A2 COPS2 CPSF1 CPSF3 CPSF4 CRELD2 CREM CRMP1 CSAD CSE1L CSPG4 CTHRC1 CTNNAL1 CTNNB1 CTTN CUL7 CYB5A CYB5B CYB5R2 CYP1A1 DAGLB DAP3 DBF4 DBNDD1 DCHS1 DDX11 DDX39B DEK DENND4B DEPDC1 DEPDC7 DHCR24 DKK1 DLGAP5 DMPK DMTN DNAH9 DNHD1 DOCK5 DPH7 DPP7 DPY19L1 DPYSL2 DST DSTN DTX3 DUS1L DUSP1 DUSP10 DYNC1H1 DYNC1I2 E4F1 ECT2 EDIL3 EEA1 EEF1A1 EFEMP1 EHD4 EIF3J EIF4G2 ELL EMILIN1 EML2 EML3 EMP1 ENAH ENC1 ENDOD1 ENGASE ENO1 ENOSF1 EPHA3 ERLIN1 ERRFI1 EXTL1 F2RL2 FABP7 FAM107B FAM120AOS FAM193B FAM20B FAM20C FAM219B FASN FASTK FAT3 FBXL6 FBXO41 FGFR1 FGFRL1 FKBP10 FLCN FNBP1 FOS FOSB FOXM1 FTH1 FTL G2E3 G3BP2 GAA GALNT1 GCN1 GDF15 GDI2 GGH GGPS1 GGT7 GIGYF1 GK5 GLIPR1 GNG2 GOLGA2 GOLGA3 GPAM GPC6 GPD2 GPN3 GPNMB GSE1 GTF2A1 H2AZ1 H2AZ2 H3-3B HAUS5 HDAC7 HDGF HERC2 HEXB HGS HIF1A HIKESHI HIVEP1 HMCN1 HMG20B HMGB1 HMGB2 HMGCR HMGN2 HMMR HNRNPR HSP90AA1 HSPA13 HSPG2 IARS2 ID1 ID3 IFFO1 IFI16 IGF2R IGFBP3 IGFBP5 IGSF3 IKBKB IL13RA1 ILF2 INKA2 INPPL1 INTS1 INTS13 IRGQ ITGA6 ITGAV ITGB1 ITIH5 JUN JUNB JUND KCNN3 KDM6B KIAA0040 KIAA0930 KIF11 KIF14 KIF15 KIF18A KIF20A KIF20B KIF23 KIF2A KIF4A KIF5B KIFC2 KIFC3 KIRREL1 KLF4 KLHDC4 KLHL17 KMT2B KMT2C KMT2D KNSTRN KPNA2 KTN1 LAMB2 LAMC1 LANCL1 LDHA LDLRAD3 LEF1 LHFPL2 LIMCH1 LITAF LONRF2 LOXL3 LRP1 LRP2 LRP8 LSS LTBP3 LTBP4 LTO1 MAFF MAGED1 MALT1 MAN2A2 MAN2C1 MAPRE1 MARCHF7 MARCKSL1 MCOLN3 MCU MDFIC MDM4 MDN1 MEF2C MEGF10 MEGF9 MELK MFSD12 MGLL MIB2 MICALL2 MICU2 MIDN MIMS2 MINK1 MITF MMP16 MMP2 MOB1A MOXD1 MR1 MSH2 MTA1 MTBP MTCL1 MYL12B MYL6 MYO10 NACA NAGLU NCAPG NCKAP1 NDC80 NDE1 NDRG1 NDUFS7 NDUFV1 NEDD9 NEK2 NEK7 NET1 NFATC1 NFIB NHSL3 NKTR NKX3-2 NOD1 NOP56 NPAS2 NPDC1 NPM1 NPTN NPTX1 NQO1 NRBF2 NREP NRIP1 NRP1 NSA2 NUCKS1 NUF2 NUSAP1 OLFML2A P4HA1 PA2G4 PAK3 PAM PASK PBK PCED1A PCNP PCNX3 PCOLCE PDCD10 PDGFA PDK1 PDZRN3 PEG3 PGK1 PI4KA PIDD1 PIEZO1 PIGK PITPNM2 PJA2 PKM PKN2 PLA2G6 PLAT PLAUR PLCG1 PLEC PLK2 PLOD2 PLP1 PLS3 PLXNA1 PLXNA3 PLXNB3 PMEPA1 PNPLA6 PODXL POLR1F POM121C PPFIBP1 PPP1R11 PPP1R15A PPP1R16A PPP2CA PPP2R3B PPP2R5C PPRC1 PRC1 PRDX1 PRKCD PRKDC PRNP PRPF38B PRRX1 PSMD1 PSMD13 PSMG2 PTGES3 PTGS2 PTN PTOV1 PTP4A1 PTPRJ PTTG1 PWWP3A PXYLP1 PYCR1 RAB11A RAB14 RACGAP1 RAD21 RASSF8 RBM7 RBMX RCAN1 RDX RECQL4 REEP3 RGS4 RHBDF2 RHOC RHOT2 RHPN1 RIN1 RNF145 RNF213 RPL11 RPL41 RPL5 RPL6 RPL7 RPTOR RRM2 RSL1D1 RTCB RTN3 SACK1D SBNO2 SCARA5 SCARB2 SDCBP SECTM1 SELENOO SEMA3C SEMA5A SEPTIN7 SERPINE2 SETD1B SEZ6L2 SGK1 SGO2 SGSH SH3GLB2 SH3KBP1 SH3TC1 SHC4 SHCBP1 SHISAL1 SHTN1 SIRT7 SLC12A9 SLC19A1 SLC1A4 SLC1A5 SLC25A29 SLC26A2 SLC27A1 SLC33A2 SLC39A7 SLC3A2 SLC44A1 SLC4A3 SLC5A6 SLC6A6 SLC7A5 SLC9A5 SLCO4A1 SLK SMAD3 SMARCA1 SMARCA5 SMC2 SMC3 SMC4 SMC6 SMTN SNED1 SNRNP70 SNX1 SNX5 SOCS3 SOCS6 SPAG5 SPATA13 SPC25 SPEN SPG7 SPOCK1 SPRY4 SQSTM1 SRP68 SRP9 SRPK2 SRPK3 SRSF11 SRSF7 SSB SSC5D SSH1 ST8SIA5 STAG2 STAG3 STAMBPL1 STAT2 STAT5A STK17A STMN1 STT3A SUGP2 SUMO2 SUSD5 SYNCRIP SYNE3 SYNGAP1 SYVN1 TAFAZZIN TAGLN2 TAOK2 TATDN3 TAX1BP1 TBC1D16 TBC1D4 TCAF1 TCF7L1 TEAD1 TECPR1 TEKTIP1 TEP1 TFRC TGFA TGFB1I1 TGFBI TKT TMEM106C TMEM123 TMEM131 TMEM245 TMEM259 TMEM39A TMPO TNFRSF14 TNK2 TOMM34 TONSL TOP2A TPCN1 TPI1 TPX2 TRABD TRIM2 TRIM56 TRIOBP TRMT2A TRO TSC2 TSC22D1 TSPAN13 TSPO TTK TTYH3 TUBB TUSC3 TWSG1 TXNDC15 TXNIP UAP1 UAP1L1 UBA2 UBALD2 UBE2B UBE2C UBL3 UBQLN1 UGP2 UPF3A USP1 USP20 UTP23 UVSSA VAMP7 VARS1 VBP1 VDAC1 VIM WASHC3 WDR13 WDR27 WDR90 WDR91 WNK4 WWTR1 XBP1 XPO1 XRCC4 XRCC5 XRCC6 YBX1 YME1L1 YWHAB YWHAE YWHAQ ZDHHC8 ZFAND5 ZFP36L1 ZHX3 ZNF224 ZNF276 ZNF316 ZNF335 ZNF436 ZNF469 ZNF500 ZNF638 ZNF692 ZNF783 ZSWIM8 ZWINT ZYX ZZEF1

Column: Table_1.XLSX-LN229_-_C1_-_Table_S1-Unnamed_2
Caption: THTMP vs. Untreated; C2: THTMP vs. TMZ in the cell type analysis of DESeq2 (**Supplementary Tables S1**)  Click here for additional data file
Genes (705): ABCA1 ABCA2 ABCA5 ABCF3 ABHD17C ABI3BP ACAP3 ACAT2 ACBD4 ACSL3 ACTR2 ADAM12 ADAM17 ADAM9 ADCY9 ADGRB2 AGA AHDC1 AHNAK AHRR ALCAM ALDH7A1 AMPD2 ANAPC11 ANKRD10 ANLN ANP32B ANP32E ANTKMT ANXA1 ANXA2 AP1G2 AP5Z1 APCDD1L APLP2 ARAF ARFGAP1 ARHGAP11A ARHGAP33 ARHGEF1 ARID4B ARL6IP1 ARPC2 ARPC5 ARPP19 ARRDC3 ARSK ASCC1 ASPM ATAD2 ATAD3B ATF3 ATG13 ATP5PB ATXN10 ATXN2L AURKA B4GALNT4 B4GALT6 BCLAF1 BIN3 BIRC6 BNIP3L BTBD19 BUB1 BUB1B C10orf90 C12orf75 C1orf21 C9orf72 CACNB1 CAD CALM2 CAPS CAPZA1 CAPZA2 CBX4 CCDC57 CCDC6 CCDC80 CCDC85B CCDC9B CCL2 CCNA2 CCNB1 CCNB2 CCT8 CD44 CD59 CDC20 CDC42 CDC42SE1 CDCA2 CDCA8 CDH19 CDH24 CDK1 CDK10 CDK6 CDKN3 CDT1 CEBPB CENPE CENPF CENPT CENPU CEP131 CEP55 CERK CFL1 CHI3L2 CHN1 CHPF CHTF18 CIITA CIT CITED4 CKAP2 CKAP2L CKS2 CLASRP CLCN3 CLCN7 CLIC4 CLK2 CLMN CLUH CNN3 CNTNAP1 COL18A1 COL6A2 COPS2 CPSF1 CPSF3 CPSF4 CRELD2 CREM CRMP1 CSAD CSE1L CSPG4 CTHRC1 CTNNAL1 CTNNB1 CTTN CUL7 CYB5A CYB5B CYB5R2 CYP1A1 DAGLB DAP3 DBF4 DBNDD1 DCHS1 DDX11 DDX39B DEK DENND4B DEPDC1 DEPDC7 DHCR24 DKK1 DLGAP5 DMPK DMTN DNAH9 DNHD1 DOCK5 DPH7 DPP7 DPY19L1 DPYSL2 DST DSTN DTX3 DUS1L DUSP1 DUSP10 DYNC1H1 DYNC1I2 E4F1 ECT2 EDIL3 EEA1 EEF1A1 EFEMP1 EHD4 EIF3J EIF4G2 ELL EMILIN1 EML2 EML3 EMP1 ENAH ENC1 ENDOD1 ENGASE ENO1 ENOSF1 EPHA3 ERLIN1 ERRFI1 EXTL1 F2RL2 FABP7 FAM107B FAM120AOS FAM193B FAM20B FAM20C FAM219B FASN FASTK FAT3 FBXL6 FBXO41 FGFR1 FGFRL1 FKBP10 FLCN FNBP1 FOS FOSB FOXM1 FTH1 FTL G2E3 G3BP2 GAA GALNT1 GCN1 GDF15 GDI2 GGH GGPS1 GGT7 GIGYF1 GK5 GLIPR1 GNG2 GOLGA2 GOLGA3 GPAM GPC6 GPD2 GPN3 GPNMB GSE1 GTF2A1 H2AZ1 H2AZ2 H3-3B HAUS5 HDAC7 HDGF HERC2 HEXB HGS HIF1A HIKESHI HIVEP1 HMCN1 HMG20B HMGB1 HMGB2 HMGCR HMGN2 HMMR HNRNPR HSP90AA1 HSPA13 HSPG2 IARS2 ID1 ID3 IFFO1 IFI16 IGF2R IGFBP3 IGFBP5 IGSF3 IKBKB IL13RA1 ILF2 INKA2 INPPL1 INTS1 INTS13 IRGQ ITGA6 ITGAV ITGB1 ITIH5 JUN JUNB JUND KCNN3 KDM6B KIAA0040 KIAA0930 KIF11 KIF14 KIF15 KIF18A KIF20A KIF20B KIF23 KIF2A KIF4A KIF5B KIFC2 KIFC3 KIRREL1 KLF4 KLHDC4 KLHL17 KMT2B KMT2C KMT2D KNSTRN KPNA2 KTN1 LAMB2 LAMC1 LANCL1 LDHA LDLRAD3 LEF1 LHFPL2 LIMCH1 LITAF LONRF2 LOXL3 LRP1 LRP2 LRP8 LSS LTBP3 LTBP4 LTO1 MAFF MAGED1 MALT1 MAN2A2 MAN2C1 MAPRE1 MARCKSL1 MCOLN3 MCU MDFIC MDM4 MDN1 MEF2C MEGF10 MEGF9 MELK MFSD12 MGLL MIB2 MICALL2 MICU2 MIDN MIMS2 MINK1 MITF MMP16 MMP2 MOB1A MOXD1 MR1 MSH2 MT-ND4L MTA1 MTBP MTCL1 MYL12B MYL6 MYO10 NACA NAGLU NCAPG NCKAP1 NDC80 NDE1 NDRG1 NDUFS7 NDUFV1 NEDD9 NEK2 NEK7 NET1 NFATC1 NFIB NHSL3 NKTR NKX3-2 NOD1 NOP56 NPAS2 NPDC1 NPEPL1 NPM1 NPTN NPTX1 NQO1 NR4A2 NRBF2 NREP NRIP1 NRP1 NSA2 NUCKS1 NUF2 NUSAP1 OLFML2A P4HA1 PA2G4 PAK3 PAM PASK PBK PCED1A PCNP PCNX3 PCOLCE PDCD10 PDGFA PDK1 PDZRN3 PEG3 PGK1 PI4KA PIDD1 PIEZO1 PIGK PITPNM2 PJA2 PKM PKN2 PLA2G6 PLAT PLAUR PLCG1 PLEC PLK2 PLOD2 PLP1 PLS3 PLXNA1 PLXNA3 PLXNB3 PMEPA1 PNPLA6 PODXL POLR1F POM121C PPFIBP1 PPP1R11 PPP1R15A PPP1R16A PPP2CA PPP2R3B PPP2R5C PPRC1 PRC1 PRDX1 PRKCD PRKDC PRNP PRPF38B PRRX1 PSMD1 PSMD13 PSMG2 PTGES3 PTGS2 PTN PTOV1 PTP4A1 PTPRJ PTTG1 PXYLP1 PYCR1 RAB11A RAB14 RACGAP1 RAD21 RASSF8 RBM7 RBMX RCAN1 RDX RECQL4 REEP3 RGS4 RHBDF2 RHOC RHOT2 RHPN1 RIN1 RNF145 RNF213 RPL11 RPL41 RPL5 RPL6 RPL7 RPTOR RRM2 RSL1D1 RTCB RTN3 SACK1D SBNO2 SCARA5 SCARB2 SDCBP SECTM1 SELENOO SEMA3C SEMA5A SERPINE2 SETD1B SEZ6L2 SGK1 SGO2 SGSH SH3GLB2 SH3KBP1 SH3TC1 SHC4 SHCBP1 SHISAL1 SHTN1 SIRT7 SLC12A9 SLC19A1 SLC1A4 SLC1A5 SLC25A29 SLC26A2 SLC27A1 SLC33A2 SLC39A7 SLC3A2 SLC44A1 SLC4A3 SLC5A6 SLC6A6 SLC7A5 SLC9A5 SLCO4A1 SLK SMAD3 SMARCA1 SMARCA5 SMC2 SMC3 SMC4 SMC6 SMTN SNED1 SNRNP70 SNX1 SNX5 SOCS3 SOCS6 SPAG5 SPATA13 SPC25 SPEN SPG7 SPOCK1 SPRY4 SQSTM1 SRP68 SRP9 SRPK2 SRPK3 SRSF11 SRSF7 SSB SSC5D SSH1 ST8SIA5 STAG2 STAG3 STAMBPL1 STAT2 STAT5A STK17A STMN1 STT3A SUGP2 SUMO2 SUSD5 SYNCRIP SYNE3 SYNGAP1 SYVN1 TAGLN2 TAOK2 TATDN3 TAX1BP1 TBC1D16 TBC1D4 TCAF1 TCF7L1 TEAD1 TECPR1 TEKTIP1 TEP1 TFRC TGFA TGFB1I1 TGFBI TKT TMEM106C TMEM123 TMEM131 TMEM245 TMEM259 TMEM39A TMPO TNFRSF14 TNK2 TOMM34 TONSL TOP2A TPCN1 TPI1 TPX2 TRABD TRIM2 TRIM56 TRIOBP TRMT2A TRO TSC2 TSC22D1 TSPAN13 TSPO TTK TTYH3 TUBB TUSC3 TWSG1 TXNDC15 TXNIP UAP1 UAP1L1 UBA2 UBALD2 UBE2B UBE2C UBL3 UBQLN1 UGP2 UPF3A USP1 USP20 UTP23 UVSSA VAMP7 VARS1 VBP1 VDAC1 VIM WASHC3 WDR13 WDR27 WDR90 WDR91 WNK4 WWTR1 XBP1 XPO1 XRCC4 XRCC5 XRCC6 YBX1 YME1L1 YWHAB YWHAE YWHAQ ZDHHC8 ZFAND5 ZFP36L1 ZHX3 ZNF224 ZNF276 ZNF316 ZNF335 ZNF436 ZNF469 ZNF500 ZNF638 ZNF692 ZNF783 ZSWIM8 ZWINT ZYX ZZEF1

Column: Table_1.XLSX-LN229_-_C2_-_Table_S2-Supplementary_Table_S2_The_list_shows_the_genes_that_were_differentially_expressed_in_THTMP_vs_TMZ_in_the_cell_type_analysis_using_DESeq2
Caption: THTMP vs. Untreated; C2: THTMP vs. TMZ in the cell type analysis of DESeq2 (**Supplementary Tables S1**)  Click here for additional data file
Genes (807): AAK1 ABCA1 ABCA5 ABCD4 ABHD17C ABHD2 ACAN ACAP3 ACKR4 ACSL3 ACSS2 ACTR10 ADAM12 AEN AFAP1L2 AFF4 AGA AGRN AHNAK AHRR AKAP13 AKAP17A AKR1C1 ALDH7A1 ALDOA AMZ2 ANAPC16 ANKFY1 ANKLE2 ANKRD11 ANKRD52 ANXA2 AP1S2 AP2M1 AP5Z1 APBA1 APC APLP1 APLP2 APMAP APOBEC3B APOBEC3C AQP1 ARAP3 ARFGAP1 ARHGAP31 ARHGAP33 ARHGAP35 ARHGEF1 ARHGEF11 ARID1A ARID2 ARL6IP1 ARPC2 ARPP19 ASAP1 ASPSCR1 ASXL1 ATAD2 ATAD3B ATN1 ATP1B3 ATP2A2 ATP5F1E ATP5IF1 ATP5MC3 ATP5PB ATP5PD ATP9A ATXN2L B2M B3GNT2 B4GALNT4 BACE2 BAMBI BCL9 BIRC5 BIRC6 BLOC1S2 BNC2 BORCS7 BPTF BRD2 BTF3 BTG1 BTG3 C10orf90 C11orf24 C11orf58 C12orf75 CAD CALM2 CAP1 CAPS CAPZA1 CAPZA2 CAVIN3 CBFB CBL CBX1 CBX6 CCDC34 CCDC80 CCDC85B CCNB1 CCNB2 CCND1 CCNG1 CD59 CD81 CDC20 CDC42BPA CDH19 CDK1 CDK10 CDK2 CDKN1A CDKN3 CENPT CEP131 CEP250 CEP350 CERK CFL1 CHD3 CHL1 CHLSN CHMP3 CHMP5 CHRDL1 CHST2 CIAO2A CIITA CIP2A CIT CLASP1 CLCN6 CLCN7 CLIC4 CLMN CLTC CNN3 CNOT1 CNOT12 CNRIP1 COL12A1 COL15A1 COL19A1 COL27A1 COL8A1 COPA COPB2 COPS2 COQ8A COX11 COX7A2 COX7A2L COX8A CREBZF CSE1L CSPG4 CST3 CTHRC1 CTNND1 CTSB CTTN CUEDC1 CX3CL1 CXADR CXXC5 CYB5B DAB1 DBI DBNDD1 DCAKD DCHS1 DCT DCUN1D5 DDB2 DDR1 DDX11 DDX39B DENND10 DENND4B DGCR8 DGUOK DHCR24 DHFR DHRS3 DICER1 DIDO1 DKK1 DLGAP4 DMPK DMTN DNAJC21 DNAJC22 DNMT1 DOCK5 DOT1L DPY19L3 DRAP1 DST DUSP5 DYNC1H1 DYNLT3 EDIL3 EEF1A1 EFEMP1 EGFR EI24 EIF3L EIF4A2 EIF4G1 ELMO1 EMILIN1 EML3 EMP1 ENAH ENC1 EP300 EP400 EPHA2 ESPL1 ETFB EXOSC6 EXTL1 F2RL2 FABP7 FAM107B FAM20C FAM78B FAT1 FBXO22 FBXO3 FDXR FGFRL1 FKBP11 FLNB FNDC3B FOSL1 FOXK1 FREM2 FST FTL FUS GABPA GADD45A GBF1 GCN1 GDF15 GFPT1 GFRA1 GGA2 GGH GIGYF1 GLDC GLI2 GMNN GNG12 GOLGA3 GOLPH3 GON4L GPC1 GPM6B GPNMB GPRC5B GPX1 GRAMD4 GREB1 GSE1 GTF3C1 H2AX H2AZ1 H2AZ2 HCFC1 HDAC6 HDGF HDLBP HEATR5B HEG1 HEMK1 HERC1 HERC2 HEXB HIF1A HINT1 HIPK2 HIVEP1 HJURP HK1 HLA-A HMCN1 HMGB1 HMGCR HMGN2 HMGN4 HMMR HPCAL1 HR HSBP1 HSP90AA1 HSPA13 HSPA4L HSPB1 HSPG2 HUWE1 IARS2 ID1 ID2 ID3 IDI1 IER5 IFFO1 IFT172 IGF2BP3 IGF2R IGFBP5 IGFBP7 IGSF3 IKBIP IL13RA1 IL16 INKA2 INSIG1 INTS1 INTS11 ITGA3 ITGA5 ITIH6 ITM2B IVNS1ABP JRK JUN KANK1 KCNN3 KDELR2 KIAA0040 KIAA0513 KIAA1549L KIF20A KIF4A KIFC3 KIRREL1 KITLG KIZ KLF10 KLHDC3 KMT2A KMT2B KMT2C KMT2D LAMA4 LAMB1 LAMB2 LAMC1 LAMTOR4 LDHA LGALS1 LIF LIMCH1 LIMD1 LITAF LMO4 LOXL3 LPP LRP1 LRP2 LRP8 LSAMP LSM5 LSS LYST MACF1 MAD2L1 MAF MAGED1 MAGED2 MAGEF1 MAN2A2 MAN2C1 MAP1A MAP1B MCAM MDM2 MDM4 MDN1 MEIS1 MESD METTL16 MFSD12 MGA MGLL MICALL1 MIDEAS MIDN MIMS2 MITF MKI67 MMP2 MOV10 MPDZ MR1 MROH1 MRPS12 MRPS23 MTCL1 MTMR4 MXI1 MYCBP2 MYH10 MYL12B MYL6 MYO5A MYOF MYSM1 NAA20 NAP1L1 NBAS NBPF3 NCOR2 NCS1 NDRG1 NDUFA12 NDUFAF8 NDUFB3 NEDD9 NEK6 NEU1 NEURL4 NFAT5 NFATC2 NFIB NGFR NHSL1 NINJ1 NIPAL3 NKTR NLGN2 NLRP1 NOP53 NOP58 NOP9 NOPCHAP1 NOTCH2 NPC2 NPTX1 NQO1 NRP1 NRP2 NSA2 NT5DC2 NUDT4 NUMA1 NUP214 NUSAP1 ODC1 OGT OPHN1 ORC3 OSR1 P4HA1 PABIR2 PABPC1 PACSIN3 PAG1 PAM PARM1 PBK PC PCDH1 PCDH9 PCDHGC3 PCED1A PCLAF PCNP PCNT PCNX3 PCOLCE PDGFA PDLIM1 PDPR PDZRN3 PEAK1 PEBP1 PEG10 PEG3 PGK1 PHF12 PHLDA3 PHPT1 PI4KA PIEZO1 PIGK PITPNM2 PLA2G6 PLAAT3 PLAT PLAUR PLCB3 PLCG1 PLEC PLK2 PLPBP PLRG1 PLXNA1 PLXNB2 PMEPA1 PMP22 POLE POLR1A POLR1F POLR2G POLR2K POLR2L POM121 PPP1CA PPP1R14C PPP1R15A PPP2CB PRDX1 PRIMA1 PRKAR1A PRKCD PRKDC PRPF3 PRPF8 PRR14L PRRC2C PSMA7 PSMC2 PTCH1 PTGES3 PTGS2 PTMS PTN PTP4A1 PTPN14 PTPRS PTPRZ1 PTTG1 PYCR1 PYGB RAB13 RAD54L2 RALGAPB RAMP1 RANBP2 RBM28 RBM3 RCN3 RERE REV1 RGS4 RHBDF1 RHOB RHOC RHPN2 RNF145 RNF213 ROCK2 RPL10A RPL11 RPL12 RPL13 RPL18A RPL21 RPL23 RPL27A RPL31 RPL37A RPL38 RPL5 RPL6 RPL7 RPL7A RPL8 RPL9 RPLP0 RPLP1 RPS12 RPS13 RPS14 RPS17 RPS18 RPS19 RPS2 RPS20 RPS21 RPS24 RPS27 RPS27A RPS27L RPS3 RPS6 RPS8 RPS9 RPSA RPTOR RRM2B RTN3 RUNX1 S100A4 SACS SAMD4A SASH1 SBNO2 SCARA5 SCD SDE2 SEC11A SEC14L2 SEC16A SEC24A SEC24D SECTM1 SEMA3C SEMA5A SEPTIN7 SERTAD4 SETBP1 SETD1B SETD5 SGK1 SH3D19 SH3GLB2 SH3PXD2A SHC4 SHCBP1 SHISAL1 SIPA1L2 SIRPA SKP1 SLC10A3 SLC16A3 SLC16A7 SLC1A4 SLC23A2 SLC24A2 SLC30A2 SLC39A7 SLC3A2 SLC5A3 SLC5A6 SLC6A6 SLC7A11 SLC7A5 SLCO4A1 SLK SMAD3 SMARCD1 SMC6 SMG1 SMG9 SMTN SND1 SNRNP70 SNRPC SNX1 SNX6 SOCS3 SOCS6 SON SORT1 SOX6 SP1 SPATA13 SPEN SPHK1 SPHK2 SPOCK1 SPRY4 SPTAN1 SPTBN1 SPTSSA SREBF1 SRP9 SRPK2 SSB SSH1 SSR2 ST8SIA1 ST8SIA5 STARD4 STK17A STMN1 STMP1 SUGP2 SUMF2 SUMO2 SUN2 SUSD5 SYNE2 SYNE3 SYNGAP1 SYNJ2BP SYTL5 SYVN1 SZT2 TAF1C TAGLN2 TANC1 TANC2 TAX1BP1 TBC1D16 TBC1D4 TCF25 TEKTIP1 TEP1 TFAP2C TFRC TGFA TGFBI TIGAR TIMP3 TIPARP TK1 TKT TLN1 TMCC2 TMED2 TMEM106C TMEM131 TMEM14C TMEM164 TMEM258 TMEM39A TMEM59 TMSB10 TMSB4X TNC TNFRSF14 TNK2 TOMM34 TOMM7 TONSL TOP2A TPI1 TPT1 TPX2 TRIAP1 TRIM22 TRIM56 TRO TRRAP TSC22D1 TSKU TSNAX TSPAN11 TSPAN13 TSPAN3 TTC28 TTC3 TUBB2B TWSG1 TXNDC12 TXNIP TYK2 UAP1 UAP1L1 UBB UBE2B UBLCP1 UBR4 UBXN2A UGP2 UMPS UQCRB UQCRC1 UQCRQ USP24 USP32 USP34 USP36 UVSSA VARS1 VCAN VPS13A VPS13D WASHC5 WDFY3 WDR27 WDR6 WDR90 WDR91 WNK1 WWP2 XPO6 XRCC6 YBX3 ZBED11 ZBTB21 ZBTB40 ZCRB1 ZFHX3 ZHX3 ZMAT3 ZMIZ1 ZMYND8 ZNF335 ZNF436 ZNF468 ZNF514 ZNF609 ZNF692 ZYX ZZEF1

Column: Table_1.XLSX-LN229_-_C2_-_Table_S2-Unnamed_2
Caption: THTMP vs. Untreated; C2: THTMP vs. TMZ in the cell type analysis of DESeq2 (**Supplementary Tables S1**)  Click here for additional data file
Genes (808): AAK1 ABCA1 ABCA5 ABCD4 ABHD17C ABHD2 ACAN ACAP3 ACKR4 ACSL3 ACSS2 ACTR10 ADAM12 AEN AFAP1L2 AFF4 AGA AGRN AHNAK AHRR AKAP13 AKAP17A AKR1C1 ALDH7A1 ALDOA AMZ2 ANAPC16 ANKFY1 ANKLE2 ANKRD11 ANKRD52 ANXA2 AP1S2 AP2M1 AP5Z1 APBA1 APC APLP1 APLP2 APMAP APOBEC3B APOBEC3C AQP1 ARAP3 ARFGAP1 ARHGAP31 ARHGAP33 ARHGAP35 ARHGEF1 ARHGEF11 ARID1A ARID2 ARL6IP1 ARPC2 ARPP19 ASAP1 ASPSCR1 ASXL1 ATAD2 ATAD3B ATN1 ATP1B3 ATP2A2 ATP5F1E ATP5IF1 ATP5MC3 ATP5PB ATP5PD ATP9A ATXN2L B2M B3GNT2 B4GALNT4 BACE2 BAMBI BCL9 BIRC5 BIRC6 BLOC1S2 BNC2 BORCS7 BPTF BRD2 BTF3 BTG1 BTG3 C10orf90 C11orf24 C11orf58 C12orf75 CAD CALM2 CAP1 CAPS CAPZA1 CAPZA2 CAVIN3 CBFB CBL CBX1 CBX6 CCDC34 CCDC80 CCDC85B CCNB1 CCNB2 CCND1 CCNG1 CD59 CD81 CDC20 CDC42BPA CDH19 CDK1 CDK10 CDK2 CDKN1A CDKN3 CENPT CEP131 CEP250 CEP350 CERK CFL1 CHD3 CHL1 CHLSN CHMP3 CHMP5 CHRDL1 CHST2 CIAO2A CIITA CIP2A CIT CLASP1 CLCN6 CLCN7 CLIC4 CLMN CLTC CNN3 CNOT1 CNOT12 CNRIP1 COL12A1 COL15A1 COL19A1 COL27A1 COL8A1 COPA COPB2 COPS2 COQ8A COX11 COX7A2 COX7A2L COX8A CREBZF CSE1L CSPG4 CST3 CTHRC1 CTNND1 CTSB CTTN CUEDC1 CX3CL1 CXADR CXXC5 CYB5B DAB1 DBI DBNDD1 DCAKD DCHS1 DCT DCUN1D5 DDB2 DDR1 DDX11 DDX39B DENND10 DENND4B DGCR8 DGUOK DHCR24 DHFR DHRS3 DICER1 DIDO1 DKK1 DLGAP4 DMPK DMTN DNAJC21 DNAJC22 DNMT1 DOCK5 DOT1L DPY19L3 DRAP1 DST DUSP5 DYNC1H1 DYNLT3 EDIL3 EEF1A1 EFEMP1 EGFR EI24 EIF3L EIF4A2 EIF4G1 ELMO1 EMILIN1 EML3 EMP1 ENAH ENC1 EP300 EP400 EPHA2 ESPL1 ETFB EXOSC6 EXTL1 F2RL2 FABP7 FAM107B FAM20C FAM78B FAT1 FBXO22 FBXO3 FDXR FGFRL1 FKBP11 FLNB FNDC3B FOSL1 FOXK1 FREM2 FST FTL FUS GABPA GADD45A GBF1 GCN1 GDF15 GFPT1 GFRA1 GGA2 GGH GIGYF1 GLDC GLI2 GMNN GNG12 GOLGA3 GOLPH3 GON4L GPC1 GPM6B GPNMB GPRC5B GPX1 GRAMD4 GREB1 GSE1 GTF3C1 H2AX H2AZ1 H2AZ2 HCFC1 HDAC6 HDGF HDLBP HEATR5B HEG1 HEMK1 HERC1 HERC2 HEXB HIF1A HINT1 HIPK2 HIVEP1 HJURP HK1 HLA-A HMCN1 HMGB1 HMGCR HMGN2 HMGN4 HMMR HPCAL1 HR HSBP1 HSP90AA1 HSPA13 HSPA4L HSPB1 HSPG2 HUWE1 IARS2 ID1 ID2 ID3 IDI1 IER5 IFFO1 IFT172 IGF2BP3 IGF2R IGFBP5 IGFBP7 IGSF3 IKBIP IL13RA1 IL16 INKA2 INSIG1 INTS1 INTS11 ITGA3 ITGA5 ITIH6 ITM2B IVNS1ABP JRK JUN KANK1 KCNN3 KDELR2 KIAA0040 KIAA0513 KIAA1549L KIF20A KIF4A KIFC3 KIRREL1 KITLG KIZ KLF10 KLHDC3 KMT2A KMT2B KMT2C KMT2D LAMA4 LAMB1 LAMB2 LAMC1 LAMTOR4 LDHA LGALS1 LIF LIMCH1 LIMD1 LITAF LMO4 LOXL3 LPP LRP1 LRP2 LRP8 LSAMP LSM5 LSS LYST MACF1 MAD2L1 MAF MAGED1 MAGED2 MAGEF1 MAN2A2 MAN2C1 MAP1A MAP1B MCAM MDM2 MDM4 MDN1 MEIS1 MESD METTL16 MFSD12 MGA MGLL MICALL1 MIDEAS MIDN MIMS2 MITF MKI67 MMP2 MOV10 MPDZ MR1 MROH1 MRPS12 MRPS23 MT-ND3 MTCL1 MTMR4 MXI1 MYCBP2 MYH10 MYL12B MYL6 MYO5A MYOF MYSM1 NAA20 NAP1L1 NBAS NBPF3 NCOR2 NCS1 NDRG1 NDUFA12 NDUFAF8 NDUFB3 NEDD9 NEK6 NEU1 NEURL4 NFAT5 NFATC2 NFIB NGFR NHSL1 NINJ1 NIPAL3 NKTR NLGN2 NLRP1 NOP53 NOP58 NOP9 NOPCHAP1 NOTCH2 NPC2 NPTX1 NQO1 NRP1 NRP2 NSA2 NT5DC2 NUDT4 NUMA1 NUP214 NUSAP1 ODC1 OGT OPHN1 ORC3 OSR1 P4HA1 PABIR2 PABPC1 PACSIN3 PAG1 PAM PARM1 PBK PC PCDH1 PCDH9 PCDHGC3 PCED1A PCLAF PCNP PCNT PCNX3 PCOLCE PDGFA PDLIM1 PDPR PDZRN3 PEAK1 PEBP1 PEG10 PEG3 PGK1 PHF12 PHLDA3 PHPT1 PI4KA PIEZO1 PIGK PITPNM2 PLA2G6 PLAAT3 PLAT PLAUR PLCB3 PLCG1 PLEC PLK2 PLPBP PLRG1 PLXNA1 PLXNB2 PMEPA1 PMP22 POLE POLR1A POLR1F POLR2G POLR2K POLR2L POM121 PPP1CA PPP1R14C PPP1R15A PPP2CB PRDX1 PRIMA1 PRKAR1A PRKCD PRKDC PRPF3 PRPF8 PRR14L PRRC2B PRRC2C PSMA7 PSMC2 PTCH1 PTGES3 PTGS2 PTMS PTN PTP4A1 PTPN14 PTPRS PTPRZ1 PTTG1 PYCR1 PYGB RAB13 RAD54L2 RALGAPB RAMP1 RANBP2 RBM28 RBM3 RCN3 RERE REV1 RGS4 RHBDF1 RHOB RHOC RHPN2 RNF145 RNF213 ROCK2 RPL10A RPL11 RPL12 RPL13 RPL18A RPL21 RPL23 RPL27A RPL31 RPL37A RPL38 RPL5 RPL6 RPL7 RPL7A RPL8 RPL9 RPLP0 RPLP1 RPS12 RPS13 RPS14 RPS17 RPS18 RPS19 RPS2 RPS20 RPS21 RPS24 RPS27 RPS27A RPS27L RPS3 RPS6 RPS8 RPS9 RPSA RPTOR RRM2B RTN3 RUNX1 S100A4 SACS SAMD4A SASH1 SBNO2 SCARA5 SCD SDE2 SEC11A SEC14L2 SEC16A SEC24A SEC24D SECTM1 SEMA3C SEMA5A SERTAD4 SETBP1 SETD1B SETD5 SGK1 SH3D19 SH3GLB2 SH3PXD2A SHC4 SHCBP1 SHISAL1 SIPA1L2 SIRPA SKP1 SLC10A3 SLC16A3 SLC16A7 SLC1A4 SLC23A2 SLC24A2 SLC30A2 SLC39A7 SLC3A2 SLC5A3 SLC5A6 SLC6A6 SLC7A11 SLC7A5 SLCO4A1 SLK SMAD3 SMARCD1 SMC6 SMG1 SMG9 SMTN SND1 SNRNP70 SNRPC SNX1 SNX6 SOCS3 SOCS6 SON SORT1 SOX6 SP1 SPATA13 SPEN SPHK1 SPHK2 SPOCK1 SPRY4 SPTAN1 SPTBN1 SPTSSA SREBF1 SRP9 SRPK2 SSB SSH1 SSR2 ST8SIA1 ST8SIA5 STARD4 STK17A STMN1 STMP1 SUGP2 SUMF2 SUMO2 SUN2 SUSD5 SYNE2 SYNE3 SYNGAP1 SYNJ2BP SYTL5 SYVN1 SZT2 TAF1C TAGLN2 TANC1 TANC2 TAX1BP1 TBC1D16 TBC1D4 TCF25 TEKTIP1 TEP1 TFAP2C TFRC TGFA TGFBI TIGAR TIMP3 TIPARP TK1 TKT TLN1 TMCC2 TMED2 TMEM106C TMEM131 TMEM14C TMEM164 TMEM258 TMEM39A TMEM59 TMSB10 TMSB4X TNC TNFRSF14 TNK2 TOMM34 TOMM7 TONSL TOP2A TPI1 TPT1 TPX2 TRIAP1 TRIM22 TRIM56 TRO TRRAP TSC22D1 TSKU TSNAX TSPAN11 TSPAN13 TSPAN3 TTC28 TTC3 TUBB2B TWSG1 TXNDC12 TXNIP TYK2 UAP1 UAP1L1 UBB UBE2B UBLCP1 UBR4 UBXN2A UGP2 UMPS UQCRB UQCRC1 UQCRQ USP24 USP32 USP34 USP36 UVSSA VARS1 VCAN VPS13A VPS13D WASHC5 WDFY3 WDR27 WDR6 WDR90 WDR91 WNK1 WWP2 XPO6 XRCC6 YBX3 ZBED11 ZBTB21 ZBTB40 ZCRB1 ZFHX3 ZHX3 ZMAT3 ZMIZ1 ZMYND8 ZNF335 ZNF436 ZNF468 ZNF514 ZNF609 ZNF692 ZYX ZZEF1
